Paper: PMC11566455
Source: Rummagene, which extracts columns of genes from supplementary tables. Genes are given as human symbols even where the study used another organism, and not in the table's order.

Column: 12864_2024_10936_MOESM1_ESM.xlsx-Table_S2-Unnamed_4
Genes (747): ABCD2, ABITRAM, ABLIM2, ABRAXAS2, ACAP2, ACTA1, ACTG1, ACTRT3, ADAMTS20, ADCK1, ADGB, ADGRE5, ADGRL2, ADGRL3, ADK, AFTPH, AIMP2, ALDH6A1, ALG5, ALOX5AP, AMD1, AMOTL2, AMT, ANAPC15, ANKRD13C, ANKRD17, ANO4, ANP32E, ANTXR1, ANXA1, AOX1, AP1AR, APBB1IP, APEX1, AREL1, ARFGEF1, ARFGEF2, ARHGAP20, ARL13B, ARL4A, ARRDC3, ASB3, ATE1, ATF7IP, ATG10, ATP10D, ATP11B, ATP2C1, ATP6V1D, ATP8A1, BABAM2, BANK1, BAZ2B, BBX, BCKDHB, BCL2, BCLAF1, BIN2, BIRC6, BPTF, BRIP1, BTBD9, BTC, BTNL2, C1QTNF7, C2CD5, C4A, CA13, CACHD1, CACNA2D3, CADM2, CALM2, CAMKMT, CAPZA1, CASP8, CASP8AP2, CAST, CBR1, CBX5, CBX7, CCDC141, CCDC93, CCSER1, CCT5, CD1B, CD1D, CD96, CDAN1, CDC42, CDC6, CDCA2, CDH10, CDH12, CDH18, CDIN1, CDK13, CDK2, CDKAL1, CFAP221, CFAP36, CFL1, CHAF1A, CIP2A, CKAP2L, CKS2, CLDN10, CLDN14, CLEC5A, CLMP, CLTA, CNGB3, CNMD, CNOT2, CNTN1, CNTN3, CNTN6, CNTRL, COBLL1, COG5, COL11A1, COL15A1, COL6A5, COLEC10, COMMD1, COPB1, COPG2, COQ6, CORIN, CORO1A, CPNE4, CPNE5, CPQ, CPSF3, CREB5, CREM, CRPPA, CRYL1, CSAD, CSE1L, CSMD3, CSN1S1, CSTF1, CTDSPL2, CTNNA1, CTNNA3, CTNNB1, CUTC, CWC22, CWC25, CWF19L2, CXCR4, CYB561D2, CYRIB, CYTIP, DAGLB, DAPK1, DCAF11, DCBLD2, DCC, DDB2, DDIT3, DDX10, DDX21, DDX39A, DDX50, DESI1, DGKB, DGKI, DLG1, DLGAP5, DLK1, DMGDH, DNA2, DNAH5, DNAH6, DNAJC18, DNAJC8, DNM2, DOCK10, DOK5, DPH7, DPP6, DPYD, DPYSL3, DSC1, DYNLT2, DYTN, E2F3, EARS2, EDIL3, EDNRB, EEF1A1, EEIG2, EFNA5, EHHADH, EIF1, EIF2S1, EIF4A1, ELK3, ELP4, EMC2, EMC6, EML6, ENOX1, ENSA, EPB41, EPC2, EPHA3, EPHA5, EPHA6, EPM2AIP1, ERC2, ERO1A, ERP44, ETNK1, EXOC4, EXOSC8, FAM110B, FAM120A, FAM124A, FAM161B, FAM89B, FANK1, FBP2, FBXL13, FBXL17, FBXL19, FCF1, FCHSD2, FGD4, FGD5, FILIP1, FKBPL, FLVCR2, FRMD3, FRMD4A, FSIP2, FUT8, G3BP1, GABRA2, GABRB1, GALNT16, GALNT8, GALNTL5, GAS2, GBE1, GBP6, GCA, GFI1B, GGA1, GH1, GIMAP5, GIMAP7, GINM1, GINS4, GLO1, GNAQ, GNAT3, GNLY, GNPTAB, GOLPH3L, GPHN, GPR107, GPR142, GPR171, GPR183, GPR39, GRIK2, GRIN1, GRM7, GRM8, GSTCD, GTF2F2, GUCY1A2, H1-6, H2AC6, H2BC4, H4C3, HACD4, HADHA, HBP1, HCN1, HCN2, HECTD1, HECW2, HFM1, HMGA2, HMGB1, HORMAD1, HS3ST5, HSDL2, HSF5, HSPA13, HSPA4, HSPB9, HYAL2, HYCC1, HYCC2, HYPK, IER3IP1, IFNAR1, IFT122, IFT52, IFTAP, IGSF5, IL10RB, IL33, ILF2, IMMP2L, IMPG1, INTS2, INTS3, INTS6, IPO8, IQGAP1, IQSEC3, IRF4, ITGB1BP1, ITPR2, JAK1, JAZF1, KATNA1, KCNH5, KCNK13, KCTD9, KDM5A, KDSR, KIAA1549L, KIF21A, KIF2A, KLF13, KLHL1, KLHL5, KLRB1, KMT2E, KRT24, KRT25, KRT26, KRT27, KRT28, KRT33A, LAMA3, LAMTOR1, LARGE1, LCE1B, LCP1, LEPR, LHX1, LIN28B, LIN52, LNX1, LRP11, LRRC17, LRRC7, LRRC72, LRRC8E, LRRCC1, LSAMP, LSG1, LYRM7, MACC1, MAP2K5, MAP3K5, MAP3K7CL, MARCHF6, MAT2B, MATN2, MC5R, MCOLN3, MCUB, MECOM, MED12L, MED19, MGAM, MGAT5, MIGA1, MIMS2, MIPEP, MIPOL1, MIS18A, MKRN2, MLH1, MLLT10, MLPH, MME, MMP16, MON2, MROH2B, MTHFD2L, MYADML2, MYCBP2, MYL6, MYNN, MYO10, MYO3B, NAALADL2, NACA, NAT9, NAV2, NBAS, NBEA, NCALD, NCAM2, NCMAP, NCOA3, NDEL1, NDST4, NDUFAF6, NDUFB6, NDUFS4, NECTIN3, NEGR1, NEK3, NELL2, NEO1, NET1, NEU1, NF1, NFE2L3, NFIB, NFKBIL1, NGDN, NGRN, NLGN1, NLRX1, NOLC1, NOTCH4, NPEPPS, NPRL2, NR1I2, NRIP3, NRXN2, OBI1, OR13F1, OR3A1, OR51G2, OSBPL1A, OSGEP, OTOL1, OTUD6B, OXCT1, OXR1, PACS1, PAGR1, PARP4, PBRM1, PCF11, PCSK5, PCSK6, PDE3B, PDE4B, PDS5B, PDSS2, PDZRN4, PHACTR4, PHF21B, PHYHIPL, PIK3C2G, PIP4P1, PIP5K1B, PITPNA, PJA2, PKHD1L1, PKN2, PKN3, PLCB1, PLD1, PLEKHA5, PNLIPRP1, POC1A, POLE2, POLN, POLQ, POLR3E, POU5F1, PPHLN1, PPM1D, PPP1R14C, PPP1R1C, PPP2R5C, PPP2R5E, PPP3CA, PPP4R3B, PPP6R3, PRCP, PRDM6, PREP, PREX1, PRKAB2, PRKAR2A, PRKCA, PRKG1, PRKG2, PRKN, PRLH, PRPF38A, PRPF6, PRR16, PRRT2, PSMA3, PSMA6, PSMD13, PSMD14, PSME1, PSMF1, PTGR2, PTN, PTPN2, PTPRE, PTPRK, PTPRN2, PTRH2, PUM3, PUS10, QARS1, QTMAN, RAB14, RAET1G, RAF1, RAP1A, RAP1GDS1, RAPGEF6, RASA3, RASGRF1, RASSF1, RASSF8, RBKS, RBL1, RBM15, RBM20, RBM33, RETREG1, RFTN1, RHBDL2, RHOBTB2, RIC1, RIMS1, RLF, RNF157, RNF181, RNF212B, RNF38, ROBO1, ROPN1L, ROR2, RORA, RPA3, RPAP2, RPL34, RPLP2, RPS26, RPS29, RPS6KA2, RRAGD, RTKN2, RYR2, SAFB, SAMHD1, SAMSN1, SBDS, SCAF11, SCMH1, SCN3A, SCNN1B, SCUBE2, SEC14L1, SECISBP2, SEMA3E, SEMA5A, SENP3, SENP6, SEPTIN9, SERINC1, SERINC4, SESTD1, SF1, SH2D4A, SH3RF3, SI, SIDT1, SIN3A, SIRAL1, SIRPA, SIRPB1, SKAP2, SLC12A2, SLC13A5, SLC25A48, SLC26A7, SLC2A13, SLC2A3, SLC2A9, SLC35F1, SLC40A1, SLC43A1, SLC43A3, SLC44A1, SLC45A2, SLC6A20, SLC8A1, SLC9A9, SLK, SLTM, SLX1A, SMARCC2, SMG1, SNCA, SNRK, SNX13, SNX31, SNX6, SOD1, SORCS1, SORCS3, SOS2, SOX30, SOX6, SP4, SPAG11B, SPATA1, SPDYC, SPON1, SPTA1, SRGAP1, SRPRA, SRSF5, SSBP2, SSH2, ST7L, ST8SIA4, STARD3, STAT1, STAT2, STAT4, STK17A, STK31, STK38, STOM, STRADA, STX17, STX19, STXBP5L, SUSD3, SV2B, SYCP1, SYNJ2BP, SYT16, TAF3, TAFA1, TAFA2, TAX1BP3, TBC1D2B, TBC1D4, TBCK, TCERG1, TCF12, TCTA, TENM2, TENM4, TENT2, TERB2, TFDP2, TFEC, TGM7, THAP1, THAP4, THAP5, THSD7B, TIMP2, TIPE3, TMEM232, TMEM254, TMEM87A, TMIGD3, TMPRSS15, TMTC2, TMX2, TOMT, TOPORS, TP53BP1, TP63, TPD52, TPK1, TRAK2, TRAPPC11, TRAT1, TRIM37, TRIO, TRMO, TSN, TSPEAR, TTC6, TTK, TTLL5, TTPA, TUB, TULP4, TXNDC16, UBA6, UBAC2, UBALD2, UBB, UBE2G1, UBE2W, UBR3, UBXN2B, UCP2, UEVLD, UGT1A6, UGT8, UIMC1, ULK4, UNC5D, UQCRC2, URB1, USP24, USP25, USP34, UTRN, VIRMA, VMP1, VPS13C, WAC, WBP1L, WDPCP, WDR25, WDR27, WDR7, WDR70, WDR76, WIPF1, WSB1, XKR4, XRCC6, XRN1, YJU2, ZDHHC12, ZDHHC2, ZDHHC21, ZFP36L2, ZHX3, ZMYND10, ZNF217, ZNRD2, ZRANB1, ZRANB3, ZZZ3

Column: 12864_2024_10936_MOESM1_ESM.xlsx-Table_S5-Unnamed_11
Genes (51): AFG2A, BBX, CAPZA1, CASP8, CAST, CIITA, CLEC5A, COL11A1, CPNE4, DNA2, ETFDH, FGD5, FLVCR2, FSTL5, GABRA2, GABRB1, GTPBP1, HBP1, HCN1, HMGA2, IGSF5, IQSEC3, KANSL3, KCNT2, LAMA3, LCE1B, MASTL, MGAM, NACA, NEK7, OSBPL10, PHYHIPL, PIK3C2G, RBL1, ROBO1, RUFY1, SCNN1B, STAT2, SUSD5, SYT2, TAS2R38, TENM1, TEX14, TMEM232, TRAT1, TRHDE, TRMO, TTK, TTLL5, UTRN, YME1L1
